Paper: PMC11503462
Gene lists read by software from the paper's tables and supplementary files (Rummagene). Names were converted to human gene symbols, whatever the organism studied; row order is not kept.

Column: JHBP-31-611-s001.docx-0-Supplemental_Table_1_gene_list
Genes (33): NFE2L1, RERE, RPS5, NPM1, GNB1, RPS27, RAP1B, RPL6, CANX, PRKAR1A, RPS15, GLUL, SPTBN1, AP2B1, RPLP1, THRA, PTPN21, WDR1, CLTC, SUMO3, CTNNA1, KDELR2, ACTR2, BCAP31, IK, TAF10, PTMA, PTPRF, LAMC1, BAD, GRN, SART3, HMGN1
